Paper: PMC11346791
Gene lists read by software from the paper's tables and supplementary files (Rummagene). Names were converted to human gene symbols, whatever the organism studied; row order is not kept.

Column: aging-16-206010-s002.pdf-0-CYLD
Genes (47): USP25, USP44, USP30, USP9Y, USP3, USP34, USP27X, USP24, USP4, USP18, USP8, USP54, USP46, USP28, USP39, USP38, USP2, USP45, USP51, USP31, USP16, USP9X, USP21, USP40, USP6, USP13, USP10, USP7, USP32, USP15, USP19, USP49, PAN2, USP12, USP43, USP50, USP1, USP11, USP47, USP35, USP14, USP20, USP5, USPL1, USP53, USP48, USP33

Column: aging-16-206010-s002.pdf-0-USP26
Genes (44): OTULIN, JOSD2, UCHL5, UCHL3, MINDY1, YOD1, USP22, OTULINL, MINDY2, OTUB2, OTUD4, STAMBPL1, ZRANB1, MYSM1, TNFAIP3, USP37, MINDY4, COPS6, COPS5, JOSD1, ATXN3, OTUD5, USP29, OTUD7A, MPND, PSMD14, BRCC3, ATXN3L, PSMD7, STAMBP, OTUD3, PRPF8, OTUD7B, OTUD6A, ZUP1, EIF3H, UCHL1, OTUD6B, BAP1, OTUD1, EIF3F, MINDY3, VCPIP1, OTUB1
